Paper: PMC2900222
Source: Rummagene, which extracts columns of genes from supplementary tables. Genes are given as human symbols even where the study used another organism, and not in the table's order.

Column: 1742-4690-7-53.nxml--Modulated_by_HIV_persistent
Caption: at the level of immune cell recruitment in monocytes of HIV infected patients (table **5**)  Functional classification of differentially expressed genes in monocytes of therapy-naïve and HIV patientsMAFFNR0B2BCL6CDKN1AKLF10STAT1
Genes (13): CAPG CCR2 CX3CR1 CXCL2 CXCL8 FCGR3A KLF10 LILRB4 MAFF MID1 NR0B2 PTGER2 SLC11A1

Column: 1742-4690-7-53.nxml--Modulated_by_ART
Genes (13): ADORA2A BCL6 CCL2 CCL23 CCL4L1 CD83 CDKN1A HLA-DRA IL37 MARCKS MID1 NAMPT PDGFC

Column: 1742-4690-7-53.nxml--Immune_function_chemotaxis
Genes (6): CCL23 CCL4L1 CCR2 CX3CR1 CXCL2 CXCL8

Column: 1742-4690-7-53.nxml--Immune_function_activation
Genes (9): BCL6 CD83 IFI30 IL37 NAMPT PLA2G7 PTGER2 SLC11A1 STAT1

Column: 1742-4690-7-53.nxml--Transcriptional_regulation
Genes (6): BCL6 CDKN1A KLF10 MAFF NR0B2 STAT1

Column: 1742-4690-7-53-S2.XLS-All_primers-OGS
Caption: specific primers for the genes of interest and the housekeeping gene GAPDH (Entrez GeneID: **2**)  Additional file 2Gene specific primer sets for real-time semi-quantitative PCR. Sequences of gene specific primer sets used in real-time semi-quantitative PCR are shown; OGS: Official Gene Symbol (Entrez Gene); Entrez ID: official Entrez Gene identifier  Click here for file
Genes (32): ADORA2A BCL6 CAPG CAPZA1 CCL2 CCL23 CCL4L1 CCR2 CD83 CDKN1A CX3CR1 CXCL2 CXCL8 FCGR3A GAPDH GAS6 GTF2H4 HLA-DRA IFI30 IL37 KLF10 LILRB4 MAFF MARCKS NAMPT NR0B2 PDGFC PLA2G7 PTGER2 SLC11A1 VCAM1 YWHAZ

Column: 1742-4690-7-53-S1.XLS-MAS_Annot-OGS
Caption: laboratory (the complete gene population represented on this array is documented in Additional file **1**)  Additional file 1Gene collection represented on the custom Macrophage Activation State array platform. All genes for which amplified cDNA probes were printed on the custom Macrophage Activation State array platform are represented; Probe ID: a unique identifier for each set of gene specific primers used to generate cDNA probes; OGS: Official Gene Symbol (Entrez Gene); Entrez ID: official Entrez Gene identifier; Transcript variants: recognition of individual transcript variants by the cDNA probe, if applicable (All: global probe hybridising with all known transcript variants; N.A.: no transcript variants known at time of production)  Click here for file
Genes (679): ABCA1 ABCD4 ABHD12 ABHD2 ACTB ACVRL1 ADAM10 ADAM15 ADAMDEC1 ADD2 ADORA1 ADORA2A ADORA2B ADORA3 AK2 AKAP17A AKNA AKR1A1 AKT1 ALDOA ALOX12 ALOX15 ALOX15B ALOX5 ANKFY1 ANP32E ANPEP ANXA1 ANXA4 AP1B1 AP2A2 AP3S1 APOE APOL1 ARG1 ARG2 ASGR1 ASGR2 ASH2L ATF3 ATG7 ATP6V1A ATRAID AVPR1B B2M BAX BAZ2A BCL2 BCL2L1 BCL6 BECN1 BIRC6 BLTP2 BMAL2 BMP2K BNIP1 BNIP2 BNIP3 BTLA BZW2 C3 C4B C6 CA4 CACNA1D CAPG CAPZA1 CASP1 CASP2 CASP3 CASP4 CASP5 CASP6 CASP7 CASP8 CBFB CCL1 CCL14 CCL15 CCL17 CCL18 CCL2 CCL22 CCL23 CCL24 CCL25 CCL28 CCL4L1 CCL5 CCL7 CCL8 CCND1 CCNL1 CCR1 CCR2 CCR3 CCR4 CCR5 CCR6 CCR7 CCR8 CD14 CD163 CD164 CD1C CD1D CD2 CD209 CD244 CD27 CD274 CD28 CD33 CD37 CD4 CD40 CD40LG CD44 CD6 CD68 CD79B CD80 CD83 CD84 CD86 CDH1 CDK7 CDKN1A CDKN1B CEACAM1 CEBPE CENPO CERS2 CFAP68 CFB CFH CGGBP1 CHDH CHIA CHID1 CHN2 CHRNA4 CIITA CISD1 CISH CLEC10A CLEC2D CLEC4A CLEC4E CLEC4M CLEC7A CMIP CNBP CNIH2 CNOT8 CNTNAP2 CRELD1 CRHR1 CSF1 CSF2 CSF3R CSRP1 CTBS CTLA4 CTNNAL1 CTSB CTSC CTSD CTSK CTSS CTSV CUL3 CX3CL1 CX3CR1 CXCL10 CXCL11 CXCL12 CXCL16 CXCL2 CXCL3 CXCL8 CXCL9 CXCR3 CXCR4 CXXC1 CYBB CYP2C19 CYSLTR1 CYSLTR2 CYTH1 DCAF7 DCXR DDB1 DDIT3 DDX5 DDX6 DMXL2 DNAJC5 DNM1 DNM2 DPM2 DST EDA EDN2 EEF1A1 EFNA3 EGFR EIF4A1 EIF4E EIF4EBP1 ELK3 ELOB ELOVL1 EMB EMILIN1 EMP1 EN2 ENG EPHA1 EPHB2 ERBB2 ETFRF1 EVI5 EVL EXOC4 F13A1 F7 FABP4 FAS FASLG FAU FBXO6 FCER1G FCER2 FCGR1A FCGR2A FCGR3A FCGR3B FCGRT FGFR1 FN1 FOLR2 FOS FOXJ1 FRMD4B FTH1 FTL GABRD GADD45A GADD45B GAL GALNT1 GALNT2 GAS6 GATA3 GFI1 GLA GLG1 GM2A GOSR2 GPER1 GPI GPM6B GPR31 GPT2 GRIP1 GRN GSN GTF2H4 GTF3A HDAC2 HLA-A HLA-DQA1 HLA-DQB1 HLA-DRA HLA-DRB3 HLA-DRB4 HLA-DRB5 HLF HMGA2 HMGB1 HMOX1 HNRNPA2B1 HNRNPC HNRNPD HNRNPL HSD11B1 HSF1 HSPA8 ICAM1 ICOS ICOSLG IDH2 IFI27L2 IFI30 IFIT2 IFNAR1 IFNAR2 IFNG IFNGR1 IGF2R IGFBP3 IL10 IL10RA IL11RA IL12A IL12B IL12RB1 IL13 IL15 IL15RA IL18 IL18BP IL1A IL1B IL1R1 IL1R2 IL1RN IL2 IL23A IL24 IL2RA IL2RB IL2RG IL3 IL31RA IL37 IL3RA IL4 IL4R IL5 IL6 IL6R IL6ST IL7 IL7R IL9 INHBA IQGAP1 IRAK3 IRF1 IRF2 IRF4 IRF5 IRF7 IRGC IRGM ITGA4 ITGAE ITGAL ITGAM ITGB2 ITGB4 ITPR3 IVD JAG1 JUN KDM5A KHDRBS3 KHSRP KLF10 KLF2 KLF3 KLF4 KYAT3 LAMP2 LAMP3 LAMTOR1 LASP1 LAT LDHA LDLR LEF1 LEPR LIFR LILRB4 LMAN1 LRG1 LTA LTB LTB4R LTBP1 LTBP2 LTBP3 LTC4S LYVE1 LYZ MAFF MAOA MAP2K6 MAP2K7 MAP3K13 MAP4K2 MAPK10 MAPK14 MARCKS MED1 MED24 MELK METRN METRNL MIF MLANA MMP1 MMP12 MMP13 MMP14 MMP15 MMP19 MMP2 MMP3 MMP7 MMP8 MMP9 MPEG1 MPO MRC1 MRPS17 MS4A4A MS4A7 MSL3 MSLN MSN MUC1 MXD1 MXD4 MYC NAMPT NCOA3 NDRG1 NFAM1 NFATC1 NFATC2 NFE2L2 NFIB NFKBIA NFKBIB NFX1 NFYB NGF NHLH2 NKX2-8 NOD2 NOS2 NPM1 NR0B2 NR4A1 NRP1 NRP2 OASL OAZ1 OR10H2 OR10H3 OSBP P2RX4 PAX4 PBX2 PCDH7 PCNA PDCD1 PDCD1LG2 PDCD5 PDE4A PDE4B PDGFA PDGFB PDGFC PDIA4 PDIA6 PDK1 PDP1 PEPD PFKFB2 PFN2 PGM1 PI4K2A PILRA PLA2G4A PLA2G7 PLAT PLAU PLBD2 PLD3 PLEC PLIN2 PLOD1 PMP22 POLR2A POLR2J PON2 PPARA PPARD PPARG PPID PPP5C PRDX1 PRMT1 PRR13 PRSS8 PSAP PTEN PTGDR PTGDS PTGER1 PTGER2 PTGER4 PTGES PTGES2 PTGES3 PTGIR PTGIS PTGR1 PTGS1 PTMA PXMP4 PYHIN1 RAB1B RAB3D RAI14 RAMP2 RAP2B RARG RBL1 RESF1 REST RETN RETNLB RFESD RGS2 RIN1 RIN2 RNASE2 RNASE3 RNASE4 RNASEL RNF13 RNF141 RPS3 RSU1 RUNX1 RXRA RYR1 RYR2 S100A11 S100A8 SC5D SCN2B SDC1 SDC3 SDHA SEC23B SECISBP2L SEH1L SELENOP SEMA4A SERPINE1 SF1 SFRP5 SFTPA2 SGK1 SIGLEC1 SIM2 SIVA1 SKIC3 SLAMF1 SLAMF7 SLC10A6 SLC11A1 SLC29A2 SLC2A3 SLC30A4 SLC36A2 SLC38A10 SLC3A1 SLC7A2 SLFN5 SLPI SNAP23 SNN SOAT1 SOCS1 SOCS3 SP100 SPIB SPINT2 SPP1 SPPL2A SRC STAT1 STAT2 STAT3 STAT4 STAT5A STAT5B STAT6 STK4 STMN1 STT3A STX7 SV2A TAF11 TAF12 TAOK1 TBC1D20 TBPL1 TBX21 TBXA2R TBXAS1 TCERG1 TCF3 TCF7 TEP1 TF TFEC TGFB1 TGFB2 TGFBI THBS1 TIMP1 TIMP2 TIMP3 TIMP4 TLR1 TLR2 TLR4 TLR5 TMBIM6 TMEM140 TMEM14C TMEM209 TNF TNFAIP3 TNFRSF10C TNFRSF11A TNFRSF11B TNFRSF18 TNFRSF1A TNFRSF1B TNFRSF4 TNFSF11 TNFSF12 TNFSF13B TNFSF18 TNFSF4 TNFSF8 TNFSF9 TNIP1 TNIP2 TNS1 TP53 TPR TPST1 TREM2 TRO TSC22D3 TUG1 TYRO3 UGT2B10 USO1 USP18 VAV1 VCAM1 VCAN VDR VEGFA VPS11 VPS35L VSIG4 VSIR VTCN1 WNK1 WNT5A XCL1 YBX1 YWHAZ YY1 ZKSCAN7 ZKSCAN8 ZNF24
